Paper: PMC3723910
Source: Rummagene, which extracts columns of genes from supplementary tables. Genes are given as human symbols even where the study used another organism, and not in the table's order.

Column: pone.0069374.pdf-1-Unnamed_0
Genes (34): ADRB2 ATOSA CCDC6 CD69 CIT CPT1C FITM2 GPALPP1 HBEGF HLA-B HLA-C HLA-E HOXB6 ID1 LRP4 MED14 MICAL2 MT-ND1 NFE2L3 NLRP3 NT5E PCGF5 PLK3 PML RIGI SALL2 SEMA3A SEMA7A SLC16A2 SORT1 SPAG5 SPATA1 TNF UBL3

Column: pone.0069374.pdf-2-Gene_symbol
Genes (34): ATF3 CCL20 CD274 CREB5 CSRNP1 CXCL10 CXCL2 DUSP8 HDAC9 HSPA6 HSPB8 IFNB1 IFNL1 IFNL2 IFNL3 IL1A IL6 JUN MT1B NCOA7 NFKBIA NOCT PER1 PMAIP1 PTX3 SOCS1 THEMIS2 THSD7A TNF TNFAIP3 TRAF1 ZBTB10 ZC3H12A ZC3HAV1

Column: pone.0069374.pdf-2-Gene_symbol_1
Genes (24): ARL3 CBX7 CD69 EIF4A2 HBEGF IL4I1 ISG20 L3MBTL2 LRP4 MPHOSPH10 NMI PAK1IP1 PARP12 RGS16 RIGI SAA2 SDCBP SLC16A2 STAG3 TAP1 TNF TNFAIP3 YRDC ZNFX1
